Paper: PMC11732992
Gene lists read by software from the paper's tables and supplementary files (Rummagene). Names were converted to human gene symbols, whatever the organism studied; row order is not kept.

Column: 41467_2025_56013_MOESM1_ESM.pdf-87-POLR1C
Genes (6): ANKH HMG20A IL6R MED23 NOS3 RELB

Column: 41467_2025_56013_MOESM3_ESM.xlsx-TS1C-Unnamed_1
Genes (19): CCL2 CRP CSF3 CXCL8 CXCL9 EGF HGF IL10 IL13 IL15 IL17A IL1B IL2 IL2RA IL4 IL5 IL6 SERPINE1 TNFSF13B

Column: 41467_2025_56013_MOESM3_ESM.xlsx-TS1C-Unnamed_3
Genes (34): ADIPOQ APOA1 APOB APOE CCL11 CCL2 CCL3 CCL4 CRP CSF3 CXCL10 CXCL8 CXCL9 EGF FGF2 HGF IFNA1 IFNG IL10 IL13 IL15 IL17A IL1B IL1RN IL2 IL2RA IL4 IL5 IL6 INS LEP SERPINE1 TNF TNFSF13B

Column: 41467_2025_56013_MOESM4_ESM.xlsx-TS2C-Unnamed_1
Genes (212): ACSL1 ADAMDEC1 ADAMTS16 ADCY3 ADRB3 AKT1 ANK1 ANKH AP3S2 ARAP1 AREG ARL15 ATP2B1 ATP5PO ATXN7 BANF1 BCAS3 BCL2L11 C6 CAMK2G CCL2 CCND2 CDC123 CDKAL1 CENPO CEP68 CFI CHODL CHUK CIMIP2B CLCNKA CMIP COL11A2 CORT COX6C CRTAM CTIF CUX1 CXCR6 DDX23 DNAJC27 DNAL4 DOK3 DPM3 DPT EIF2S2 ELOVL6 ETS1 FES FGF1 FOS FOSB FOSL2 FOXH1 FTO FURIN FXYD5 GDF5 GGCX GIPR GPR183 HDAC9 HHEX HLA-DOB HLA-DQB1 HMG20A IGF2BP2 IL15RA IL1A IL1B IL6 IL6R ITPR2 JAZF1 JUN JUNB JUND KCNQ1 KCNRG KLF4 KLHL42 KLRB1 KLRC1 KRT73 KRTAP10-12 LDLR LIPA LIPE LPP LRRK2 LYPLAL1 MACF1 MAP2K5 MBNL1 MDGA1 MDH2 MED23 MIA3 MIER3 MOCS2 MRPL45 MRPL54 MVP NBEAL1 NCF1 NDUFB8 NDUFS5 NECAB1 NEGR1 NFAT5 NFKB1 NFKB2 NOA1 NOTCH2 NPIPB9 NPPA NT5C2 NUCB2 OASL OSBPL7 P2RX2 PAM PASK PCDHGC3 PCYOX1 PDHB PDHX PENK PGA3 PHACTR1 PHOSPHO2 PLAG1 PLEKHA1 POLR1C POMC PRG4 PROK2 PTGS1 PTGS2 RAI1 RBMS1 REL RELA RELB REST RIN1 RPL17 RPL23 RPL34 RPP25 RREB1 S100A8 SAMM50 SDHB SDHC SEC11C SH2B3 SHISAL2B SLC18A1 SLC22A10 SLC27A2 SLC2A11 SMAD3 SMG6 SNED1 SORT1 SPI1 SPP1 ST6GAL1 STAT3 STMN2 SUCLG2 SUGP1 SWAP70 TACO1 TCF7L2 TFF1 THADA TLE1 TM4SF19 TMEM154 TMEM18 TNF TNIK TNKS TOX3 TP53INP1 TRDMT1 TREM2 TRIB1 TSC22D2 UBAP2 UBE2E2 UBE2Z UBE3C UNC93B1 UPK3B USP3 UTS2 VAMP5 VAMP8 WDR12 YKT6 YTHDC2 ZAN ZC3HC1 ZEB2 ZMIZ1 ZNF418 ZNF664 ZNF675 ZZEF1
